Paper: PMC8687431
Gene lists read by software from the paper's tables and supplementary files (Rummagene). Names were converted to human gene symbols, whatever the organism studied; row order is not kept.

Column: SYB2-13-194.nxml--Gene
Caption: Table **7**  Top significant cluster with hub genes and number of conditions on GSE40419 dataset using WCGNA approachFCGBPKANK2SAMD7ANKS3ZFP14
Genes (10): PCDHA2, PCDHA3, PCDHA1, PCDHA9, PCDHA5, PCDHA7, PCDHA10, PCDHAC1, PCDHA6, PCDHA8

Column: SYB2-13-194.nxml--Hub_genes
Caption: Table **7**  Top significant cluster with hub genes and number of conditions on GSE40419 dataset using WCGNA approachFCGBPKANK2SAMD7ANKS3ZFP14
Genes (5): FCGBP, ZFP14, KANK2, ANKS3, SAMD7
